Gene lists read by software from the paper's tables and supplementary files (Rummagene). Names were converted to human gene symbols, whatever the organism studied; row order is not kept.

Genes (22): CPEB1 DDX17 DDX5 DDX6 DICER1 LARP4 LARP4B MBNL1 MBNL2 MBNL3 MTREX RBM23 RBM39 RBMS1 RBMS2 RBMS3 SETD1A SETD1B SRSF1 SRSF3 SRSF7 SRSF9
Column: 639.nxml--Human_Ortholog
Caption: these RBP genes are expressed in the human brain based on the TiGER database (**Table 3**)  Human orthologs of C. elegans RBPs implicated in PVD dendrite developmentDDX6CPEB1DICER1DDX17DDX5LARP4BLARP4MBNL2MBNL3MBNL1SKIV2L2SRSF1SRSF9SRSF3SRSF7SETD1ASETD1BRBMS1RBMS2RBMS3RBM39RBM23

Paper: PMC4390579
